Paper: PMC6417497
Gene lists read by software from the paper's tables and supplementary files (Rummagene). Names were converted to human gene symbols, whatever the organism studied; row order is not kept.

Column: v1.xml-Table_1-Gene_symbol
Genes (77): SDHC, ATP5F1A, COX6A1, NDUFB3, NDUFS2, ATP5PD, ATP5PF, UQCRQ, HSPA1A, COX6B1, NDUFB9, NDUFA6, NDUFS3, SDHD, NDUFAB1, NDUFB2, NDUFS1, ATP5F1C, NDUFV3, NDUFB6, ATP5MG, ATP5MC2, SLC25A25, GADD45B, ATP5F1B, COX6A2, NDUFC2, COX4I1, ARRDC3, NDUFC1, SDHA, COX8A, CYB561D1, ATP5PO, UQCRH, ATP5PB, ASB1, NDUFB8, PPA1, COX7B, NDUFA1, NDUFA2, COX5A, ATP5MC3, NDUFB5, NDUFA5, UQCRC1, UQCRC2, NDUFV2, UQCR11, EDN1, NDUFA11, NDUFS4, NDUFA10, UQCRFS1, NDUFS7, COX6C, COXFA4, CYC1, NDUFB4, NDUFA3, NDUFB10, COX5B, NDUFB7, COX7A2L, NDUFS6, HSPA1B, COX7A2, ATP5MC1, NDUFS8, NDUFA8, SDHB, ATP5MF, ATP5ME, NDUFS5, NDUFV1, DNAJB1
